Paper: PMC11945657
Source: Rummagene, which extracts columns of genes from supplementary tables. Genes are given as human symbols even where the study used another organism, and not in the table's order.

Column: pharmaceuticals-18-00309.nxml-Table_1-Compound; pharmaceuticals-18-00309.nxml-Table_2-Unnamed_0; pharmaceuticals-18-00309.nxml-Table_4-Compound; pharmaceuticals-18-00309.nxml-Table_5-Compound
Genes (10): C4A, PLAC8, C12orf57, C9, C7, C6, C5, SUPT20H, C3, C2

Column: pharmaceuticals-18-00309.nxml-Table_3-Compound
Genes (11): C5, C6, MAOA, C9, C12orf57, C2, C7, C3, PLAC8, SUPT20H, C4A
